Paper: PMC10849775
Gene lists read by software from the paper's tables and supplementary files (Rummagene). Names were converted to human gene symbols, whatever the organism studied; row order is not kept.

Column: v1.xml-Table_1-ID
Genes (5): C2 C5 C9 C4A C3
